Paper: PMC12395088
Source: Rummagene, which extracts columns of genes from supplementary tables. Genes are given as human symbols even where the study used another organism, and not in the table's order.

Column: main.nxml-Table_2-Primer
Genes (10): HBB, MT-ND2, MYF5, MYH1, MYH2, MYH4, MYH7, MYOD1, MYOG, RPS18
